Paper: PMC11155045
Gene lists read by software from the paper's tables and supplementary files (Rummagene). Names were converted to human gene symbols, whatever the organism studied; row order is not kept.

Column: 12967_2024_5335_MOESM1_ESM.docx-0-Gene_name
Genes (5): AR, CAPN2, FOXO1, ATF3, GAPDH
